Paper: PMC9748370 (part 2 of 2)
Source: Rummagene, which extracts columns of genes from supplementary tables. Genes are given as human symbols even where the study used another organism, and not in the table's order.

Column: Table_9.XLSX-magenta-Unnamed_2
Caption: 3,653 co-expressed hub genes were identified with kME ≥ 0.7 in all non-preserved modules (**Supplementary Table S9**)  Click here for additional data file
Genes (158): ACACA, AGL, AGO1, ANKRD26, ANKRD44, ANO6, AP2B1, APBA1, ARL5A, ARNT, ASCC3, ATE1, ATM, ATP11C, ATP8A1, ATP8B4, ATRN, ATRX, ATXN3, BAHCC1, BBX, BICRAL, BLOC1S6, BMPR2, BRAP, BROX, CACUL1, CD58, CD84, CDC50A, CDK19, CDK5RAP2, CERT1, CHD6, CHEK2, CLCN3, CLCN5, CLCN6, CREB3L2, CREBRF, CTSO, CUL4B, CUX1, DENND4C, DENND6A, DEPTOR, DICER1, DIP2C, DOCK1, DOCK8, EFR3A, EIF5A2, EPB41, ERCC6L2, EVI5, F8, FAM168A, FAM91A1, FBXO21, FCHO2, FRS2, FRY, GALNT7, GAS7, GFPT1, GIT2, GLCE, GNB4, GOLGA1, GPT2, HEATR5A, HIPK3, IKZF1, IPCEF1, IPO8, JMY, KIF13B, KLHL24, LIMD1, LYST, MAN1A2, MAP3K1, MAP3K3, MBTD1, MEGF9, MFSD11, MGAT5, MIA3, MIB1, MTOR, NCOA2, NCOA3, NCOA7, NIPA1, NOTCH2, NR2C2, PARG, PCNT, PDPR, PIK3R1, PIKFYVE, PJA2, PLD1, POLR1A, PPARA, QKI, RALGAPA2, RANBP6, RBL1, RERE, RFX7, RUFY1, SBF2, SCAMP1, SGSM1, SKIC3, SLC26A2, SLC36A1, SMARCA2, SMARCC1, SMC1A, SNX13, SNX27, SNX29, SNX30, SNX6, SOCS6, SPSB1, SRGAP1, STON2, STXBP4, SUSD1, SYNJ1, TACC1, TASOR, TBC1D5, TBL1XR1, TCF12, TGFBR1, THADA, TLN1, TOGARAM1, TP53BP1, TUT7, TXNDC16, TYW1, UBE2H, USP8, USP9X, UTRN, VPS13A, VPS13C, VPS13D, WNK1, ZHX3, ZMYM1, ZNF432, ZNF512B

Column: Table_9.XLSX-pink-Unnamed_2
Caption: 3,653 co-expressed hub genes were identified with kME ≥ 0.7 in all non-preserved modules (**Supplementary Table S9**)  Click here for additional data file
Genes (204): ABHD13, ACOD1, ACTR1B, AEBP2, AGRN, AKAP8, ANKRA2, ANKRD22, ANKRD28, ANXA7, ARHGEF2, ARID5A, ARL2BP, ARSJ, ATF3, BBS5, BIN3, BIRC3, BLZF1, BRIX1, BTG3, CBLL1, CCDC90B, CCL20, CCL4, CCL8, CDC42SE1, CFLAR, CHD1, CHST11, CHST15, CLEC4D, CMTR1, CNOT7, COG1, COQ10B, CRKL, CSNK1A1, CUL1, CXCL3, DDX19A, DDX19B, DDX5, DDX59, DHX38, DMAC2L, DNAJC11, DUSP1, EDN1, EIF3CL, ERICH1, EXOSC9, FAF2, FAM219A, FANCL, FGF18, FOSB, FOSL1, GCH1, GGNBP2, GIN1, GMEB1, GPCPD1, GZF1, H3-3B, HERC5, HERC6, HIF1A, HNRNPDL, HSD17B12, HYAL2, ICAM1, IER3, IFITM3, IL1A, IL1B, IL6, IRAK2, IRF1, ISG15, JAG1, JUNB, KATNAL1, KDM6B, KLF5, KLHL8, KMT2E, KRR1, LIN7C, LONRF1, LRRC57, MAFF, MAP3K8, MAPK1IP1L, MAPK6, MAPK8, MARCHF5, MARVELD2, MEFV, MINDY3, MMADHC, MOB4, N4BP1, NAE1, NDEL1, NFKBIA, NFKBID, NFKBIE, NFKBIZ, NLRP3, NOCT, NR4A1, NT5DC1, NUFIP1, PAK1IP1, PCNX4, PDE4B, PELI1, PEX7, PHLDA1, PICALM, PLAA, PLAGL2, PLEK, PLK2, POLB, POLR1F, POLR2K, PRDM1, PRDM4, PSMC6, PTGS2, PTPN1, PTX3, RABGEF1, RASGEF1B, RBM23, RHOH, RMC1, RND1, RNF19A, RNF19B, RNF41, RRP12, RSAD2, RSBN1, RSPRY1, RYBP, SAMSN1, SBDS, SDC4, SELENOS, SGK1, SHOC2, SIX5, SLC11A2, SLC20A1, SNAI1, SPPL2A, SPRTN, SPTLC2, SRSF5, STAM2, STRN3, STX11, SUSD6, SUV39H2, TANK, TATDN2, TBK1, TDG, TDRD7, TENT2, TEX30, TGS1, TICAM1, TLR2, TMA16, TMEM185A, TNF, TNFAIP3, TNFAIP6, TNFSF9, TP53RK, TRAPPC6B, TRIB1, TRIP10, UBA7, UNK, USP12, UTP15, VEGFA, VPS37A, WDR26, WTAP, YEATS4, ZBP1, ZBTB17, ZBTB49, ZC3H12A, ZCCHC4, ZNF304, ZNF317, ZNF705A

Column: Table_9.XLSX-purple-Unnamed_2
Caption: 3,653 co-expressed hub genes were identified with kME ≥ 0.7 in all non-preserved modules (**Supplementary Table S9**)  Click here for additional data file
Genes (122): ACP1, AGTRAP, ALKBH7, ANAPC15, ARPC4, ASPSCR1, B9D2, BAD, BANF1, BCKDHA, BOLA2B, BTF3, CAPNS1, CENPX, CFL1, COMMD7, COPG2, COPS6, COPS7A, COX14, COX5A, COX6A1, COX7C, CSTB, CUEDC2, CZIB, DAZAP2, DDT, DUS1L, EIPR1, ENDOG, ESD, FARS2, FAU, FKBP1A, FTH1, GET3, GLRX, H3-3A, HDAC8, HMBS, HMG20B, HSPB1, IDH3G, JPT1, LAMTOR4, LCMT1, LGALS1, LSM3, MPV17L2, MRPL16, MRPL27, MRPL37, MRPL41, MRPL54, MRPS23, MTCH2, MYL12B, MYL6, NAA38, NDUFA1, NDUFA8, NDUFA9, NDUFAB1, NDUFB7, NDUFB8, NDUFS2, NDUFS6, NDUFS7, NDUFS8, NDUFV1, NSMCE1, OAZ1, PCK2, PCTP, PEBP1, PGLS, PHB2, PLEKHO1, POLR2G, POP4, POR, PPP1CA, PPP4C, PRDX4, PRODH, PSENEN, PTPN18, PUF60, QDPR, RAB5C, RHOG, RPL30, RPL36, RPL7A, RPLP2, RPS12, RPS27A, SARS1, SCAMP3, SDF2, SF3B5, SHKBP1, SLC25A39, SNAPIN, SNRPD2, STX8, TBCB, TEX264, TIMM50, TMEM147, TMEM219, TOMM22, TRAPPC5, TRNAU1AP, TYROBP, UBE2I, UBXN6, UFC1, UNC93B1, UXT, WDR83OS

Column: Table_9.XLSX-red-Unnamed_2
Caption: 3,653 co-expressed hub genes were identified with kME ≥ 0.7 in all non-preserved modules (**Supplementary Table S9**)  Click here for additional data file
Genes (204): ABCA7, ACOT13, ADAT1, ADNP, ADSS2, AGPS, ALDH18A1, ARL6, ARMCX2, ARSK, ASTE1, ATP13A1, ATXN7L1, BBIP1, BBS12, BFSP2, BORCS6, BRCC3, BTBD8, CARNS1, CBX8, CCDC125, CCDC171, CCDC191, CCDC82, CCNG1, CDK11B, CELSR2, CEP131, CEP19, CNPY4, COMMD8, CRYBG1, CTC1, CYB5R5, CYP1B1, DDX17, DNAJB2, DPH5, DROSHA, DUSP19, DUSP7, DZIP3, EIF4A2, ELMOD2, ENTPD1, ERCC5, ERGIC2, EYA3, EZH1, FAHD2A, FAM120B, FANCM, FBXL4, FITM2, FKBP14, FKBP7, FPGS, FPGT, FRA10AC1, FXYD1, GFM2, GGCX, GNPAT, GOLPH3L, GPAM, GPD1L, GTF2I, HERC4, HNRNPUL2, HOXB4, ICE2, ID3, IFT38, IFT70A, IFTAP, IMPACT, INTS13, INTS3, ITGB7, KCNT1, KDM3B, KIDINS220, KIFAP3, KLHL27, KLHL6, LARS1, LETMD1, LINS1, LMAN2L, LPAR5, LRRCC1, LYPLA1, LYRM7, MBTPS1, MBTPS2, ME2, MED23, METTL4, MGST2, MIPEP, MKKS, MKS1, MOGS, MPPE1, MSH2, MSH6, MTFR1L, MTRES1, MYCBPAP, NAP1L5, NEMP1, NFXL1, NUCKS1, NUDT12, NUDT13, NUDT7, OCIAD1, ORC2, ORC3, ORC5, PDIA4, PDK4, PHF6, PIBF1, PKD2, PMS2, POGLUT1, POLR3B, POMT1, POT1, PPP1R21, PRAF2, PREB, PROSER3, PSD4, PTGR2, PUS10, RAB18, RAB29, RAD1, RALY, RBM4B, RESF1, RNASET2, RNF113A, RNF20, RNF44, RPAP1, RTL5, RTN4IP1, SFR1, SHLD1, SIL1, SLC25A15, SLC5A6, SMAD6, SMARCAD1, SMC3, SMIM13, SNX20, SNX3, SRBD1, SUMF2, TAF5, TARM1, TARS2, TBC1D23, TBC1D32, TBC1D7, TBCCD1, TCEANC2, THAP5, THTPA, THUMPD3, TIGD2, TIMMDC1, TMEM175, TMEM260, TMEM67, TOMM40L, TRAF3IP3, TRIM32, TXLNB, UBE4B, UHRF2, USP28, USP54, VIPAS39, WDFY2, ZBED8, ZC3HAV1, ZC4H2, ZDHHC8, ZFP2, ZFTRAF1, ZFYVE26, ZNF181, ZNF286A, ZNF32, ZNF512, ZNF572, ZNG1A, ZSWIM7

Column: Table_9.XLSX-salmon-Unnamed_2
Caption: 3,653 co-expressed hub genes were identified with kME ≥ 0.7 in all non-preserved modules (**Supplementary Table S9**)  Click here for additional data file
Genes (121): AKR1A1, ALKBH3, ANKRD13A, ANKRD49, ARRDC2, ATP6V0D1, BCL3, BTBD1, CA5B, CACYBP, CASP4, CAST, CD99, CHI3L2, CUL4A, CYRIB, DDX46, DHX58, DNPEP, EFCAB11, EIF1AX, EIF3B, ELOVL1, ENY2, ETV3L, EWSR1, F11, FAM114A2, FAM241A, FBXO4, GNA15, GNG10, GNL3L, GRB2, HCK, HEATR3, HEPACAM, HP, IFIT2, IL10, IL15, IL17RC, KBTBD6, MED19, MED25, MNAT1, MREG, MVD, MVP, MX1, MX2, NAIP, NECTIN2, NFKBIB, NR1H3, NSMCE2, NT5C2, NUP107, NUPR1, NXT2, OPTN, PER2, PFKFB3, PI4K2A, PML, PNKD, PRDX1, PRPF38A, PSTPIP2, RAB8B, RALGDS, RAP1B, RBM45, RELB, RFESD, RHOQ, RIPK2, RNASEH2B, RND3, RNPS1, SERPINB1, SGF29, SH3GLB1, SHD, SLC25A19, SLC31A1, SMPD2, SMPD4, SNRPB2, SNRPC, SP110, SQSTM1, SRSF2, SRSF3, SRSF7, STEAP3, TCTN2, TENT4B, TESK1, TFE3, THOC6, TIPE1, TMEM106A, TMEM120A, TMEM131L, TMEM45B, TNIP2, TPPP3, TRA2A, TRA2B, TRAF1, TSKS, TSNARE1, TUBB4A, UCHL5, USP18, VPS4B, WASF2, ZFP36, ZMYND15, ZNF276

Column: Table_9.XLSX-tan-Unnamed_2
Caption: 3,653 co-expressed hub genes were identified with kME ≥ 0.7 in all non-preserved modules (**Supplementary Table S9**)  Click here for additional data file
Genes (122): AAMP, ABCA3, ACAT2, ACSL5, ACYP1, ADORA2A, ANKS3, ATXN7L3, BATF3, BAZ1A, BRD2, CA12, CD274, CD40, CDK7, CFAP53, CHTOP, CPNE2, CTNNB1, CTNND1, CYTIP, DAXX, DENR, DNAJA4, EBI3, EEF1AKMT3, EGLN2, EIF2B5, EIF4G2, ESRRA, FAM43A, FERMT3, FLCN, FMNL3, FTSJ1, FTSJ3, GCNT2, GLDC, GPBP1, GTF2H1, HDAC7, HGS, HNRNPH1, HSD17B7, HYPK, IKBKE, IL23R, JMJD6, KDM8, LRCH1, LRIF1, LYN, MAP2K1, MAPK7, MARK2, MARK3, MAT2A, MBOAT1, MED20, MEMO1, MTHFS, MYO1C, NAPB, NEDD4, NEK8, NELFE, NFKB1, NFKB2, NOL7, NR2C2AP, PDXK, PELP1, PHRF1, PIK3AP1, PIK3R5, PKNOX1, PPRC1, PRKCD, PSEN1, PSMC2, PTPN12, RBMS1, RHBDF2, RILPL2, RRAS, RWDD2B, SBNO2, SH2D4A, SLC25A28, SLC2A6, SLC35A3, SMG5, SMG9, SNAP29, SOD2, SRXN1, SS18, STAT6, STIP1, STX2, STX4, TAF9, TARDBP, TBC1D9, TIAL1, TM4SF19, TMEM129, TNFAIP1, TNFSF13B, TNIP1, TRAF2, TRIM36, UPB1, USP15, VPS39, WBP4, ZNF207, ZNF263, ZNF274, ZNF326, ZNF341, ZNF513

Column: Table_9.XLSX-turquoise-Unnamed_2
Caption: 3,653 co-expressed hub genes were identified with kME ≥ 0.7 in all non-preserved modules (**Supplementary Table S9**)  Click here for additional data file
Genes (861): AAMDC, AARS1, ABAT, ABCA5, ABCB6, ABCC3, ABCD1, ABCD4, ABHD1, ABHD12, ABHD3, ABI3, ACAA1, ACAD10, ACP5, ACRBP, ACSF2, ACSS1, ACSS2, ADA, ADA2, ADAM15, ADCY7, ADH5, ADRB2, AGO4, AGPAT5, AHCY, AK3, AK7, AKR7A2, ALDH2, ALDH3A2, ALDH6A1, ALDH7A1, ALDH9A1, ALOX5, ALOX5AP, AMOT, ANAPC13, ANAPC4, ANKRD10, ANP32A, AP1S2, AP3B1, AP5S1, APEH, APLP2, APP, APPL1, ARHGAP12, ARHGAP15, ARHGAP17, ARHGAP25, ARHGDIB, ARMC2, ARMH3, ARRB1, ARRB2, ARSA, ASAH1, ASB3, ASCC1, ASGR2, ASL, ASPA, ATG14, ATG4C, ATG7, ATG9A, ATP10D, ATP2A3, ATP2B1, ATP2B2, ATP6V0A1, ATP6V0D2, ATP9B, ATRAID, ATXN10, ATXN7L3B, AXL, B4GALT6, BCAS3, BCL10, BCO2, BDH2, BEND6, BLNK, BLVRB, BRD8, BTBD2, C1QA, C1QB, C1QC, C1RL, C3, C3AR1, CABLES1, CADM1, CALCOCO1, CALCRL, CAMK1, CAPN5, CAPS, CARD14, CARD6, CARMIL1, CASTOR2, CAT, CAV1, CBR1, CBX6, CCDC146, CCDC152, CCDC22, CCDC51, CCPG1, CCR2, CD101, CD1D, CD2BP2, CD300LF, CD302, CD48, CD59, CDK2AP2, CDK4, CEBPG, CENPI, CEP152, CEP78, CEPT1, CERS1, CETN3, CFAP126, CFD, CFDP1, CFP, CGGBP1, CHI3L1, CHPT1, CHURC1, CLCC1, CLEC7A, CLN8, CNNM2, CNNM3, CNPY3, COA3, COG6, COL14A1, COL8A2, COLGALT1, COMT, COP1, COQ8A, CORO1B, CPA3, CPAMD8, CPEB3, CPED1, CPM, CR2, CREG1, CROT, CRTC1, CRYL1, CSTF2T, CTDSP1, CTNNBIP1, CTSA, CTSB, CTSD, CTSF, CTSS, CWF19L2, CXXC5, CYB561A3, CYB5A, CYB5R1, CYBC1, CYP20A1, CYP27A1, CYP2U1, CYP51A1, D2HGDH, DBNL, DBP, DBT, DCAF8, DCPS, DCXR, DDAH2, DDB1, DEK, DELE1, DENND1C, DENND2D, DEPDC5, DERA, DFFA, DHCR7, DHDH, DHRS3, DHX40, DNAJC15, DNAJC18, DNAJC28, DOCK2, DPYD, DRAM2, DRC10, DTNB, DTNBP1, DYNLT3, DYRK1B, EBP, ECHDC1, ECHS1, EEIG1, EHHADH, EHMT2, EID1, EIF3E, EIF4B, ELMO1, ENG, ENOPH1, EPB41L3, EPHX1, EPHX3, ERGIC3, ERI2, ERMP1, ERP29, ETV6, EXOC4, EXOC6, EXT1, F5, FAABTP, FABP3, FADS6, FAM117A, FAM167A, FAM234A, FAM53B, FAM78A, FBXO25, FBXW8, FCGR1A, FCGR3A, FCGRT, FCN1, FEZ2, FGD2, FGFRL1, FGGY, FIG4, FLVCR2, FMO5, FNDC4, FNTB, FOLR2, FOXO4, FOXRED2, FTCDNL1, FTO, FUCA1, FUT8, FYB1, GAA, GADD45A, GADD45GIP1, GAL3ST4, GALK2, GALM, GALNS, GALNT3, GAMT, GAPT, GAS1, GAS6, GATD3, GCA, GCDH, GDA, GDF1, GGH, GLB1L, GLCCI1, GLDN, GLIPR1, GLIPR2, GM2A, GNG7, GNPDA1, GNPTAB, GPNMB, GPR31, GPSM2, GRAMD1C, GRAMD2B, GRK3, GRN, GSTK1, GSTM1, GUSB, HACD4, HADH, HARBI1, HAVCR2, HCN2, HDAC6, HDDC3, HDHD3, HECTD4, HERPUD1, HESX1, HEXA, HFE, HGF, HIBADH, HIRIP3, HLCS, HMOX1, HNRNPUL1, HPS1, HPS3, HPS6, HSD17B8, HSPA2, HSPBAP1, HTRA1, HYI, HYKK, IFNGR1, IFT27, IFT74, IGBP1, IGF2BP3, IL6R, INPP5B, INPP5D, INTS8, INVS, IP6K2, IPO5, IQGAP2, IRAG2, IRF2, IRF8, ISCU, ISOC2, ITGA6, ITGB5, ITGB6, ITIH5, ITM2B, ITM2C, ITSN1, JAML, JCHAIN, JMJD4, KCND1, KDM2B, KLC4, KLF3, KLHL13, KLHL3, KLHL36, KLHL4, KLHL5, KLHL9, L3HYPDH, LACTB2, LAMP2, LAMTOR2, LAP3, LAPTM4B, LAPTM5, LAS1L, LDB1, LDHB, LEMD2, LMAN2, LMO2, LPCAT2, LPXN, LRBA, LRFN3, LRP5, LRRC45, LRRC8D, LRRN4CL, LTA4H, LTBR, LY86, LY9, MAF, MAF1, MAGEH1, MAMDC2, MAN1A1, MAN1C1, MAN2B1, MAOA, MAP2K5, MAP3K5, MAPK14, MARCHF8, MARCKS, MAT2B, MBIP, MCCC1, MDFIC, MED11, MED21, MEGF10, MEN1, METTL14, METTL18, MFNG, MGAT1, MICAL3, MIMS1, MIMS2, MKNK2, MKRN1, MLYCD, MMS19, MMUT, MOSPD1, MOSPD2, MPHOSPH9, MPND, MS4A7, MSMO1, MSR1, MSRB2, MTARC2, MTCH1, MTERF2, MTFP1, MTM1, MTMR11, MTMR14, MTMR9, MTR, MTSS1, MTUS2, MVK, MXD4, MYH15, MYLIP, MYO1F, MYO7A, MYOZ1, NAAA, NADK2, NADSYN1, NAGA, NAGK, NBR1, NCEH1, NCKAP1L, NCOA4, NCSTN, NDRG2, NDRG3, NECAP2, NEIL2, NFKBIL1, NGFR, NHERF1, NIPSNAP1, NIPSNAP3A, NKG7, NLRP1, NLRX1, NME4, NMRAL1, NNAT, NNT, NOD1, NONO, NOP53, NPC2, NPRL2, NPRL3, NQO1, NSUN6, NUCB1, NXPE3, NXPH3, OFD1, OSBPL1A, OXA1L, OXCT1, P2RX3, P2RX4, P2RX7, P2RY10, P2RY11, P2RY12, PACC1, PACS2, PAK1, PAOX, PAQR7, PARD6G, PARP2, PARVG, PATL2, PATZ1, PBX3, PBXIP1, PCCA, PCCB, PCED1B, PCMTD1, PCYOX1, PDCD4, PDCD6IP, PDE4A, PDGFC, PDGFD, PDK2, PDK3, PDP2, PECR, PEDS1, PEF1, PEPD, PEX12, PFDN5, PFKM, PGA5, PGAP3, PGAP6, PGLYRP2, PGRMC1, PGRMC2, PHACTR2, PHACTR4, PHF2, PHOSPHO2, PHYHD1, PID1, PIK3IP1, PITHD1, PITPNC1, PKIA, PLA2G15, PLA2R1, PLCB2, PLCL2, PLD3, PLEKHM1, PLPP1, PLTP, PLXNC1, PNPLA6, PNRC2, POLA1, POLL, POLR1G, PON2, POP7, PPARG, PPDPF, PPFIBP2, PPP2CB, PPT1, PRCP, PRDX3, PRKCB, PRPF8, PRPSAP2, PRR15, PRXL2B, PSAP, PSEN2, PSIP1, PTDSS1, PTGFRN, PXMP2, PYROXD2, QTMAN, RAB26, RAB32, RAB42, RAB6A, RABGAP1, RAC3, RALBP1, RARRES1, RARS2, RASA3, RASGEF1A, RASGRP3, RASGRP4, RBL2, RCBTB1, RCSD1, RECQL5, REEP5, REEP6, RETREG2, RETSAT, REXO5, RFC1, RFNG, RGS2, RIDA, RMND1, RNASE4, RNASE6, RND2, RNF103, RNF128, RNF130, RNF144B, RNF169, RNF187, RNFT2, RPL29, RPS6KA4, RPS6KA5, S1PR1, SAMHD1, SARAF, SASH3, SAT1, SAT2, SCCPDH, SCFD2, SCP2, SCPEP1, SCRN3, SDC3, SDF4, SDHD, SEC14L2, SEC62, SELE, SELENBP1, SELENON, SELL, SELPLG, SEMA4A, SEPTIN9, SERF2, SERGEF, SERPINH1, SESN1, SESN3, SETMAR, SFXN2, SGIP1, SGPL1, SGSH, SH3BGRL, SH3BP5L, SH3KBP1, SHMT1, SHPK, SHQ1, SHTN1, SIGLEC11, SIPA1L1, SIRPB2, SIRT5, SLC15A3, SLC16A1, SLC1A3, SLC25A35, SLC26A11, SLC26A6, SLC29A1, SLC29A3, SLC2A4RG, SLC2A8, SLC30A4, SLC35D2, SLC37A2, SLC37A4, SLC38A7, SLC39A10, SLC44A2, SLC49A4, SLC71A2, SLC9A9, SLCO4C1, SMAP2, SMARCD2, SMPD1, SMPDL3A, SMS, SMYD4, SNAP23, SNX12, SNX14, SNX2, SNX5, SORBS3, SPARC, SPART, SPATA20, SPG11, SPG21, SPIC, SPICE1, SPOP, SPTLC3, SQOR, SRD5A1, SRD5A3, SREBF1, SSH3, ST3GAL3, ST3GAL4, STAB1, STAR, STARD13, STN1, STX10, STX12, SUMF1, SUOX, SUPT3H, SVBP, SYNGR2, SYP, SYT5, TAGAP, TANGO6, TASP1, TBC1D12, TBC1D15, TBC1D9B, TBCD, TBXAS1, TCFL5, TCN2, TCP11L1, TCP11L2, TDP1, TEK, TENT5A, TESK2, TEX35, TGFBR2, THRB, THRSP, THUMPD1, TIMD4, TKFC, TLE4, TLR5, TLR6, TLR8, TM4SF18, TMBIM6, TMED10, TMEM109, TMEM135, TMEM140, TMEM144, TMEM14C, TMEM192, TMEM218, TMEM256, TMLHE, TMSB10, TMTC2, TMX1, TNFSF12, TNFSF13, TOP2B, TPCN1, TPD52, TPGS1, TPP1, TRAFD1, TREM2, TRIAP1, TRIM21, TRIM45, TRIM59, TRIQK, TRPM2, TSPAN3, TST, TTC8, TTLL4, TTLL5, TTYH1, TTYH2, TWSG1, TXNDC15, TYRO3, UBE2D4, UBQLN2, ULK1, UNC5A, UQCC5, USP36, UTP14A, UTP3, VAPB, VCAM1, VEGFB, VIT, VMA21, VMA22, VMAC, VNN1, VOPP1, VPS11, VPS18, VPS26C, VPS33B, VPS41, VPS52, VSIG4, VTI1B, VWA3B, WBP1, WDCP, WDR11, WDR6, WDR76, WDR81, WDR91, WDSUB1, WSCD2, WWOX, WWP1, XDH, XPA, XPNPEP2, XRCC5, YBX1, YPEL2, YPEL3, ZBTB33, ZBTB47, ZBTB5, ZC2HC1A, ZC3H12D, ZCWPW2, ZER1, ZFYVE21, ZNF362, ZNF385C, ZNF394, ZNF45, ZNF667, ZNF706, ZSWIM6

Column: Table_9.XLSX-yellow-Unnamed_2
Caption: 3,653 co-expressed hub genes were identified with kME ≥ 0.7 in all non-preserved modules (**Supplementary Table S9**)  Click here for additional data file
Genes (264): ABL2, ACOX1, ADAM17, ADAR, AFDN, AFF1, AFF4, AGO3, AIDA, AKAP13, AMMECR1L, AMOTL1, ANKRD52, AP4E1, ARCN1, ARHGAP35, ARHGAP5, ARID2, ARL5B, ATF6, ATG5, ATXN1, ATXN7, AVL9, B3GNT5, BACH1, BLTP3B, CCNT1, CCSER2, CD80, CDC42BPB, CDK12, CELF1, CEP104, CEP170, CHML, CLOCK, CRAMP1, CSNK2A2, CTDSPL2, CUL5, DCP1A, DCTN4, DCUN1D1, DDX21, DENND4A, DENND5B, DGKE, DIP2B, DMXL2, DNAJB14, DNAL1, DNTTIP2, DOCK4, DOCK7, DOCK9, DYNC1H1, DYNC1LI2, DYRK1A, E2F3, EAF1, EDEM3, EDRF1, EEIG2, EFCAB14, EIF2AK2, ELK4, ENTPD7, EPPK1, ERC1, ERN1, ETV3, EXOC5, EXTL3, FAM20B, FGD4, FGFR1OP2, FNDC3A, FOXK1, FOXN2, G2E3, GARRE1, GCC1, GCFC2, GOLGA2, GXYLT1, HDAC4, HIPK1, HIVEP1, HOOK3, HSPA13, HTT, HYCC1, HYCC2, IDE, IDS, IL6ST, ING5, INO80D, IPMK, IQGAP1, IREB2, ITPRIPL2, JMJD1C, KAT6A, KCTD3, KDM5A, KDM7A, KIF5B, KLF7, KLHL28, KPNA6, KRAS, LARP1B, LARP4, LATS1, LCOR, LEMD3, LIG4, LMBRD2, LMTK2, LRCH3, LUZP1, LYSMD3, MAP3K2, MAPKBP1, MARCHF7, MDM4, MED1, MED13, MED13L, MFN2, MIER3, MLKL, MLLT6, MON2, MPRIP, MTF1, MTMR9, MXD1, MYEF2, MYSM1, N4BP2, NCBP3, NF1, NIP7, NPAT, NR2C1, NUDCD1, NUP98, OTUD4, PAK2, PALS1, PANX1, PCYT1A, PDPK1, PDS5B, PHC3, PIK3CB, PIK3R4, PKD1, PKN2, PLEKHA8, PLEKHM3, POLR3A, POU2F1, PPFIA1, PPP1R2, PPTC7, PRDM2, PROCR, PTBP3, R3HDM1, RAB11FIP1, RAB11FIP2, RAB3GAP2, RAD54L2, RAPGEF1, RASA2, RBM15, RC3H2, REL, RICTOR, RLIM, RNF216, RNGTT, RPS6KA3, SAR1B, SBNO1, SENP5, SETD1A, SLAIN2, SLC25A36, SLC30A1, SLC36A4, SLC7A1, SLK, SPAG9, SPOPL, SPTY2D1, STK17B, STRN, STX16, STX6, SUCO, SUDS3, SUZ12, TAOK1, TAX1BP1, TFAM, TJP1, TLK2, TMED8, TMEM33, TMEM87B, TMF1, TMTC3, TNKS, TOPBP1, TP53INP2, TRAF3, TRAK1, TRAPPC10, TRIM33, TRIO, TTBK2, TTC28, TWF1, TXLNA, UBE2J1, UBR3, UBR4, UBXN7, UEVLD, USP3, USP45, UTP20, VANGL1, VCPIP1, VPS54, WDR37, WIPF2, WWC3, XRN1, XRN2, YIPF6, YOD1, ZBTB10, ZBTB39, ZBTB43, ZC3H12C, ZCCHC14, ZDHHC17, ZDHHC20, ZFP91, ZFX, ZFYVE16, ZNF24, ZNF318, ZNF451, ZNF462, ZNF507, ZNF518A, ZZEF1

Column: Table_1.XLSX-Sheet1-Supplementary_Table_1_Primers_utilized_in_this_study
Caption: Forward and reverse primer sequences and accession numbers of selected genes are given in **Supplementary Table S1**  Click here for additional data file
Genes (7): BCL2L1, CTSS, EDN1, GAPDH, MAPK8, MMP1, RPL19

Column: Table_12.XLSX-blue-Unnamed_1
Caption: bTB, development of diagnostics and potential therapeutic targets for M. bovis infection (Table 1; **Supplementary Table S12**)  Click here for additional data file
Genes (50): ADRM1, BYSL, CCT5, COPS5, DDX47, EBNA1BP2, EIF3I, NOC2L, PES1, PNO1, PSMA1, PSMA2, PSMA3, PSMA4, PSMA5, PSMA6, PSMA7, PSMB10, PSMB2, PSMB3, PSMB4, PSMB5, PSMB6, PSMB7, PSMC1, PSMC3, PSMC4, PSMC5, PSMD1, PSMD11, PSMD12, PSMD13, PSMD14, PSMD2, PSMD3, PSMD4, PSMD5, PSMD6, PSMD7, PSMD8, PSME1, PSME2, PSMG2, PWP1, RBM28, TXNL1, UBQLN1, UFD1, USP14, VCP

Column: Table_12.XLSX-brown-Unnamed_1
Caption: bTB, development of diagnostics and potential therapeutic targets for M. bovis infection (Table 1; **Supplementary Table S12**)  Click here for additional data file
Genes (50): BCL2L1, CCL22, CCND1, CCND2, CD38, CD69, CDC25A, CDKN1A, CSF1, CSF2, CSF2RB, CTLA4, DCSTAMP, DSTN, ENAH, EZR, FLNA, FLT1, GPC1, HBEGF, HSPG2, IDO1, IL13RA1, IL1RN, IL7R, ITGAD, ITGB1, ITGB3, ITGB8, LIMK1, LPP, MDM2, MMP1, MMP9, PARVA, PDGFB, PLAUR, PTPN22, RHOC, RRAS2, SDC1, SRC, STAT1, TIMP1, TNS2, VCL, VLDLR, WEE1, YES1, YWHAZ

Column: Table_12.XLSX-green-Unnamed_1
Caption: bTB, development of diagnostics and potential therapeutic targets for M. bovis infection (Table 1; **Supplementary Table S12**)  Click here for additional data file
Genes (16): BLK, CD2, CD247, CD3D, CD3E, CD3G, CD4, CD52, IL2RA, IL2RB, ITK, LCK, MATK, PIK3CD, PRKCQ, ZAP70

Column: Table_12.XLSX-pink-Unnamed_1
Caption: bTB, development of diagnostics and potential therapeutic targets for M. bovis infection (Table 1; **Supplementary Table S12**)  Click here for additional data file
Genes (49): ATF3, BIRC3, BRIX1, CCL20, CCL4, CCL8, CXCL3, DDX5, DDX59, DUSP1, EDN1, EIF3CL, FOSB, FOSL1, HIF1A, ICAM1, IER3, IL1A, IL1B, IL6, IRAK2, IRF1, ISG15, JAG1, JUNB, KRR1, MAP3K8, MAPK8, MEFV, NFKBIA, NFKBIE, NFKBIZ, NLRP3, PAK1IP1, PTGS2, PTX3, RND1, RRP12, RSAD2, SNAI1, TBK1, TLR2, TNF, TNFAIP3, TNFAIP6, UBA7, UTP15, VEGFA, ZC3H12A

Column: Table_12.XLSX-salmon-Unnamed_1
Caption: bTB, development of diagnostics and potential therapeutic targets for M. bovis infection (Table 1; **Supplementary Table S12**)  Click here for additional data file
Genes (20): CASP4, DDX46, DHX58, IFIT2, IL10, MX1, MX2, NAIP, PRPF38A, RIPK2, RNPS1, SNRPB2, SNRPC, SRSF2, SRSF3, SRSF7, TRA2A, TRA2B, TRAF1, USP18

Column: Table_12.XLSX-tan-Unnamed_1
Caption: bTB, development of diagnostics and potential therapeutic targets for M. bovis infection (Table 1; **Supplementary Table S12**)  Click here for additional data file
Genes (20): BRD2, CD274, CD40, CTNNB1, ESRRA, IKBKE, IL23R, LYN, MAP2K1, MAPK7, NAPB, NFKB1, NFKB2, PRKCD, PSEN1, SNAP29, STAT6, TNFSF13B, TNIP1, TRAF2

Column: Table_12.XLSX-turquoise-Unnamed_1
Caption: bTB, development of diagnostics and potential therapeutic targets for M. bovis infection (Table 1; **Supplementary Table S12**)  Click here for additional data file
Genes (50): ABAT, ACAA1, ACAD10, ACSF2, ACSS1, ACSS2, ADH5, ALDH2, ALDH3A2, ALDH6A1, ALDH7A1, ALDH9A1, BDH2, C1QA, C1QB, C1QC, C3AR1, CAT, CRYL1, CTSD, CTSS, DBT, DERA, ECHDC1, ECHS1, EHHADH, FCGR1A, FCGR3A, FYB1, GCDH, HADH, HIBADH, LAP3, LAPTM5, LY86, LY9, MCCC1, MMUT, OXCT1, PCCA, PCCB, PECR, PEPD, SCP2, STX10, TREM2, VPS11, VPS18, VPS33B, VSIG4
